Paper: PMC6934702 (part 1 of 2)
Gene lists read by software from the paper's tables and supplementary files (Rummagene). Names were converted to human gene symbols, whatever the organism studied; row order is not kept.

Column: 41598_2019_56632_MOESM14_ESM.xlsx-r_test_Lung_all_208_significan-Peened_D_et_al_Matrisome-Associated_Gene_Expression_Patterns_Correlating_with_TIMP2_in_Cancer; 41598_2019_56632_MOESM14_ESM.xlsx-r_test_Lung_all_208_significan-Unnamed_9
Caption: to 163 and 131 for breast and lung carcinomas, respectively (Supplementary Tables XIII & **XIV**)  Supplementary Dataset 14
Genes (131): ACTA2, ACVR1, ADAM12, ADAMTS12, ADAMTS14, ADAMTS2, AEBP1, ANGPTL2, ANTXR2, ARHGAP1, ARHGAP31, ARHGEF25, AXL, BGN, BICC1, BMP1, C1QTNF6, C1QTNF7, CALHM5, CALU, CCIN, CCN2, CCN4, CD248, CD276, CDH11, CHSY3, CLMP, CMTM3, COL10A1, COL11A1, COL12A1, COL15A1, COL1A1, COL1A2, COL3A1, COL4A1, COL5A1, COL5A2, COL6A3, COL8A1, COL8A2, COLEC12, CPXM1, CPZ, CSF1R, CTHRC1, CTSK, DCN, DKK3, EMILIN1, F13A1, FAP, FBN1, FBXL7, FN1, FNDC1, GALNT15, GAS7, GASK1B, GGT5, GPX8, GREM1, INHBA, IRAG1, ITGA11, ITGA3, ITGB1, KIF26B, LAMA2, LAMA4, LGALS1, LOXL2, LRP2, LRRC15, MFAP4, MICAL2, MMP11, MMP14, MMP24, MMP25, MMP8, MRGPRF, MSN, MSRB3, MXRA5, MXRA7, MYL9, NBL1, NID2, NRP2, NTM, OGN, OLFML1, OLFML2B, P4HA3, PALLD, PCOLCE, PDGFRB, PKD2, PLEKHO2, PLPP4, PMP22, PODN, PODNL1, POSTN, PTGIR, PXDN, RAB23, RAB31, RCN3, RTL3, RUNX1, RUNX2, SCARF2, SFRP4, SH3PXD2B, SPARC, ST3GAL2, SULF1, TCF4, TGFB1I1, TGFBR2, THBS2, THY1, TIMP1, TIMP3, TIMP4, VCAN, ZCCHC24, ZNF469

Column: 41598_2019_Article_56632.nxml--Top_genes_that_acquire_a_positive_correlation_with_TIMP2_in_tumors
Caption: To support our findings from the comparison of Pearson’s coefficients (r.test) shown in Fig. **4**  A selection of significant genes from both analyses that occur in both breast and lung datasetsCOL10A1COL11A1COL1A1COL1A2COL3A1COL4A1COL5A1COL6A3COL8A2FN1LAMA2POSTNSPARCADAM12ADAMTS12FAPMMP11MMP14RUNX1RUNX2
Genes (10): ADAM12, ADAMTS12, COL10A1, COL11A1, KIF26B, LOXL2, MXRA5, PLPP4, PODNL1, POSTN

Column: 41598_2019_Article_56632.nxml--Unnamed_5
Genes (10): CCN4, COL11A1, COL6A3, CSF1R, GASK1B, GGT5, KIF26B, MICAL2, MMP9, ZNF469

Column: 41598_2019_Article_56632.nxml--Upstream_regulators_of_TIMP2_correlates
Genes (7): ERBB2, HRAS, ITGB1, TGFB1, TGFB2, TWIST1, WNT3A

Column: 41598_2019_Article_56632.nxml--Gene
Genes (20): ADAM12, ADAMTS12, COL10A1, COL11A1, COL1A1, COL1A2, COL3A1, COL4A1, COL5A1, COL6A3, COL8A2, FAP, FN1, LAMA2, MMP11, MMP14, POSTN, RUNX1, RUNX2, SPARC

Column: 41598_2019_56632_MOESM13_ESM.xlsx-Sheet1-Peened_D_et_al_Matrisome-Associated_Gene_Expression_Patterns_Correlating_with_TIMP2_in_Cancer; 41598_2019_56632_MOESM13_ESM.xlsx-Sheet1-Unnamed_9
Caption: gene hits to 163 and 131 for breast and lung carcinomas, respectively (Supplementary Tables **XIII**)  Supplementary Dataset 13
Genes (163): ACTN1, ACVR1, ADAM10, ADAM12, ADAMTS12, ADAMTS14, ADAMTS2, ADAMTS5, ADAMTS7, AFAP1, ANTXR1, ARHGAP31, ARL4C, ARMH4, ARSI, ASPN, AXL, BGN, BMP1, C1QTNF1, C1QTNF2, C1QTNF6, CALD1, CALHM2, CALHM5, CALU, CCDC80, CCIN, CCN2, CCN4, CDH11, CERCAM, CHSY3, CLEC11A, CLIC4, CMTM3, COL10A1, COL11A1, COL12A1, COL15A1, COL1A1, COL1A2, COL3A1, COL4A1, COL4A2, COL5A1, COL5A2, COL5A3, COL6A1, COL6A2, COL6A3, COL8A1, COL8A2, COPZ2, CPXM1, CYBRD1, DACT1, DCHS1, DDR2, DKK3, DPYSL3, ECM2, EDNRA, EFEMP2, EMILIN1, EVC, F2R, FAP, FBLN5, FBN1, FIBIN, FN1, FNDC1, FZD1, GLIS2, GLT8D2, GPC6, GREM1, GXYLT2, HEG1, HEPH, HHIPL1, HMCN1, HSPG2, HTRA3, INHBA, IRAG1, ITGA11, ITGB1, ITGB5, ITGBL1, KERA, KIF26B, KIRREL1, LAMA2, LAMB1, LGALS1, LHFPL6, LOX, LOXL1, LOXL2, LRRC15, LRRC17, LTBP2, LUM, MFAP4, MFRP, MICAL2, MITF, MMP11, MMP13, MMP14, MMP16, MMP23B, MRC2, MSRB3, MXRA5, NID1, NID2, NOX4, NRP2, NTM, OGN, OLFML2B, P3H1, P4HA3, PALLD, PARVA, PLPP4, PLXDC2, PODNL1, POGLUT2, POSTN, PRICKLE1, PRKG1, PTGIS, PXDN, RUNX1, RUNX2, SCARF2, SERPINH1, SGCD, SH3PXD2A, SH3PXD2B, SNAI2, SPARC, SPSB1, SRPX2, ST3GAL2, SULF1, SULF2, TGFB3, THBS1, THBS2, THY1, TIMP3, TNFAIP6, TSHZ3, VAT1, VCAN, VCL, VSTM4, ZNF469

Column: 41598_2019_56632_MOESM4_ESM.xlsx-Supplementary_Table_I_Gene_IDs-Peened_D_et_al_Matrisome-Associated_Gene_Expression_Patterns_Correlating_with_TIMP2_in_Cancer
Caption: binding partners LRP1/2, extracellular Src kinase, integrin α3β1, and IGFR1 (listed in Supplementary Table **IV**)  Supplementary Dataset 4
Genes (333): ACTA2, ACTN1, ACVR1, ADAM10, ADAM12, ADAM17, ADAM28, ADAM33, ADAMTS12, ADAMTS14, ADAMTS2, ADAMTS4, ADAMTS5, ADAMTS7, ADGRA2, AEBP1, AFAP1, ANGPTL2, ANTXR1, ANTXR2, ARHGAP1, ARHGAP31, ARHGEF25, ARL4C, ARMH4, ARSI, ASPN, ATP8B2, AXL, BGN, BICC1, BMP1, BNC2, C1QTNF1, C1QTNF2, C1QTNF6, C1QTNF7, C1R, C1S, CALD1, CALHM2, CALHM5, CALU, CAVIN1, CCDC80, CCIN, CCN2, CCN4, CD248, CD276, CD93, CDH11, CERCAM, CHSY3, CLEC11A, CLIC4, CLMP, CMTM3, CNPY4, CNRIP1, CNTNAP1, COL10A1, COL11A1, COL12A1, COL14A1, COL15A1, COL16A1, COL1A1, COL1A2, COL3A1, COL4A1, COL4A2, COL5A1, COL5A2, COL5A3, COL6A1, COL6A2, COL6A3, COL8A1, COL8A2, COLEC12, COPZ2, CPXM1, CPZ, CRISPLD2, CSF1R, CSGALNACT2, CTHRC1, CTSK, CXCL12, CYBRD1, CYTH3, DAB2, DACT1, DACT3, DCHS1, DCN, DDR2, DKK3, DPT, DPYSL3, ECM2, EDNRA, EFEMP2, EHD2, ELN, EMILIN1, EVC, F13A1, F2R, FAM180A, FAP, FBLN1, FBLN2, FBLN5, FBN1, FBXL7, FERMT2, FIBIN, FILIP1L, FKBP7, FKBP9, FLNA, FN1, FNDC1, FSTL1, FZD1, GALNT15, GAS1, GAS7, GASK1B, GFPT2, GGT5, GLIS2, GLT8D2, GNAI2, GPC6, GPX8, GREM1, GXYLT2, HEG1, HEPH, HHIPL1, HIC1, HMCN1, HSP90AA1, HSP90AB1, HSPA12B, HSPG2, HTRA1, HTRA3, IGFBP7, INHBA, IRAG1, ISLR, ITGA11, ITGA3, ITGA5, ITGB1, ITGB5, ITGBL1, KANK2, KCTD10, KERA, KIF26B, KIRREL1, LAMA2, LAMA4, LAMB1, LAMB2, LATS2, LGALS1, LHFPL6, LOX, LOXL1, LOXL2, LOXL3, LRP1, LRP2, LRRC15, LRRC17, LRRC32, LRRN4CL, LTBP2, LUM, MAP1A, MAP3K3, MARVELD1, MEDAG, MEIS3, MFAP2, MFAP4, MFGE8, MFRP, MICAL2, MITF, MMP1, MMP10, MMP11, MMP12, MMP13, MMP14, MMP15, MMP16, MMP17, MMP19, MMP2, MMP20, MMP21, MMP23B, MMP24, MMP25, MMP26, MMP27, MMP28, MMP3, MMP7, MMP8, MMP9, MRC2, MRGPRF, MSN, MSRB3, MXRA5, MXRA7, MXRA8, MYL9, NID1, NID2, NOX4, NRP2, NTM, OGN, OLFML1, OLFML2B, OLFML3, OMD, P3H1, P4HA3, PALLD, PARVA, PCDH12, PCDH18, PCOLCE, PDGFRA, PDGFRB, PDGFRL, PDLIM3, PDLIM7, PDZRN3, PEAK1, PHLDB1, PKD2, PLEKHO2, PLPP4, PLXDC1, PLXDC2, PLXND1, PMP22, PODN, PODNL1, POGLUT2, POSTN, PPP1R18, PRELP, PRICKLE1, PRICKLE2, PRKG1, PRRX1, PTGIR, PTGIS, PXDN, RAB23, RAB31, RAB3IL1, RCN3, RECK, RHOJ, RTL3, RUNX1, RUNX2, SCARF2, SERPINF1, SERPINH1, SFRP2, SFRP4, SFXN3, SGCD, SH3PXD2A, SH3PXD2B, SNAI2, SPARC, SPSB1, SRC, SRPX, SRPX2, SSC5D, SSPN, ST3GAL2, SULF1, SULF2, SVEP1, SYDE1, TAGLN, TCF4, TGFB1I1, TGFB3, TGFBR2, THBS1, THBS2, THY1, TIMP1, TIMP2, TIMP3, TIMP4, TLN1, TMEM119, TNFAIP6, TNS1, TSHZ3, VAT1, VCAN, VCL, VGLL3, VIM, VSTM4, ZBTB47, ZCCHC24, ZEB1, ZEB2, ZFPM2, ZNF469, ZNF521

Column: 41598_2019_56632_MOESM4_ESM.xlsx-Supplementary_Table_I_Gene_IDs-Unnamed_1
Caption: binding partners LRP1/2, extracellular Src kinase, integrin α3β1, and IGFR1 (listed in Supplementary Table **IV**)  Supplementary Dataset 4
Genes (334): ACTA2, ACTN1, ACVR1, ADAM10, ADAM12, ADAM17, ADAM28, ADAM33, ADAMTS12, ADAMTS14, ADAMTS2, ADAMTS4, ADAMTS5, ADAMTS7, ADGRA2, AEBP1, AFAP1, ANGPTL2, ANTXR1, ANTXR2, ARHGAP1, ARHGAP31, ARHGEF25, ARL4C, ARMH4, ARSI, ASPN, ATP8B2, AXL, BGN, BICC1, BMP1, BNC2, C1QTNF1, C1QTNF2, C1QTNF6, C1QTNF7, C1R, C1S, CALD1, CALHM2, CALHM5, CALU, CAVIN1, CCDC80, CCIN, CCN2, CCN4, CD248, CD276, CD93, CDH11, CERCAM, CHSY3, CLEC11A, CLIC4, CLMP, CMTM3, CNPY4, CNRIP1, CNTNAP1, COL10A1, COL11A1, COL12A1, COL14A1, COL15A1, COL16A1, COL1A1, COL1A2, COL3A1, COL4A1, COL4A2, COL5A1, COL5A2, COL5A3, COL6A1, COL6A2, COL6A3, COL8A1, COL8A2, COLEC12, COPZ2, CPXM1, CPZ, CRISPLD2, CSF1R, CSGALNACT2, CTHRC1, CTSK, CXCL12, CYBRD1, CYTH3, DAB2, DACT1, DACT3, DCHS1, DCN, DDR2, DKK3, DPT, DPYSL3, ECM2, EDNRA, EFEMP2, EHD2, ELN, EMILIN1, EVC, F13A1, F2R, FAM180A, FAP, FBLN1, FBLN2, FBLN5, FBN1, FBXL7, FERMT2, FIBIN, FILIP1L, FKBP7, FKBP9, FLNA, FN1, FNDC1, FSTL1, FZD1, GALNT15, GAS1, GAS7, GASK1B, GFPT2, GGT5, GLIS2, GLT8D2, GNAI2, GPC6, GPX8, GREM1, GXYLT2, HEG1, HEPH, HHIPL1, HIC1, HMCN1, HSP90AA1, HSP90AB1, HSPA12B, HSPG2, HTRA1, HTRA3, IGFBP7, INHBA, IRAG1, ISLR, ITGA11, ITGA3, ITGA5, ITGB1, ITGB5, ITGBL1, KANK2, KCTD10, KERA, KIF26B, KIRREL1, LAMA2, LAMA4, LAMB1, LAMB2, LATS2, LGALS1, LHFPL6, LOX, LOXL1, LOXL2, LOXL3, LRP1, LRP2, LRRC15, LRRC17, LRRC32, LRRN4CL, LTBP2, LUM, MAP1A, MAP3K3, MARVELD1, MEDAG, MEIS3, MFAP2, MFAP4, MFGE8, MFRP, MICAL2, MITF, MMP1, MMP10, MMP11, MMP12, MMP13, MMP14, MMP15, MMP16, MMP17, MMP19, MMP2, MMP20, MMP21, MMP23B, MMP24, MMP25, MMP26, MMP27, MMP28, MMP3, MMP7, MMP8, MMP9, MRC2, MRGPRF, MSN, MSRB3, MXRA5, MXRA7, MXRA8, MYL9, NBL1, NID1, NID2, NOX4, NRP2, NTM, OGN, OLFML1, OLFML2B, OLFML3, OMD, P3H1, P4HA3, PALLD, PARVA, PCDH12, PCDH18, PCOLCE, PDGFRA, PDGFRB, PDGFRL, PDLIM3, PDLIM7, PDZRN3, PEAK1, PHLDB1, PKD2, PLEKHO2, PLPP4, PLXDC1, PLXDC2, PLXND1, PMP22, PODN, PODNL1, POGLUT2, POSTN, PPP1R18, PRELP, PRICKLE1, PRICKLE2, PRKG1, PRRX1, PTGIR, PTGIS, PXDN, RAB23, RAB31, RAB3IL1, RCN3, RECK, RHOJ, RTL3, RUNX1, RUNX2, SCARF2, SERPINF1, SERPINH1, SFRP2, SFRP4, SFXN3, SGCD, SH3PXD2A, SH3PXD2B, SNAI2, SPARC, SPSB1, SRC, SRPX, SRPX2, SSC5D, SSPN, ST3GAL2, SULF1, SULF2, SVEP1, SYDE1, TAGLN, TCF4, TGFB1I1, TGFB3, TGFBR2, THBS1, THBS2, THY1, TIMP1, TIMP2, TIMP3, TIMP4, TLN1, TMEM119, TNFAIP6, TNS1, TSHZ3, VAT1, VCAN, VCL, VGLL3, VIM, VSTM4, ZBTB47, ZCCHC24, ZEB1, ZEB2, ZFPM2, ZNF469, ZNF521

Column: 41598_2019_56632_MOESM6_ESM.xlsx-r_test_Lung_all_229_significan-Peened_D_et_al_Matrisome-Associated_Gene_Expression_Patterns_Correlating_with_TIMP2_in_Cancer
Caption: each set are shown in Table 2 (full tables in Supplementary Tables V & **VI**)  Supplementary Dataset 6
Genes (208): ACTA2, ACVR1, ADAM12, ADAMTS12, ADAMTS14, ADAMTS2, ADAMTS4, AEBP1, ANGPTL2, ANTXR2, ARHGAP1, ARHGAP31, ARHGEF25, ARMH4, AXL, BGN, BICC1, BMP1, C1QTNF1, C1QTNF6, C1QTNF7, C1R, CALHM2, CALHM5, CALU, CCDC80, CCIN, CCN2, CCN4, CD248, CD276, CD93, CDH11, CHSY3, CLEC11A, CLMP, CMTM3, COL10A1, COL11A1, COL12A1, COL15A1, COL1A1, COL1A2, COL3A1, COL4A1, COL4A2, COL5A1, COL5A2, COL6A1, COL6A2, COL6A3, COL8A1, COL8A2, COLEC12, COPZ2, CPXM1, CPZ, CRISPLD2, CSF1R, CSGALNACT2, CTHRC1, CTSK, CXCL12, CYTH3, DAB2, DACT1, DCHS1, DCN, DKK3, EHD2, EMILIN1, F13A1, FAP, FBLN2, FBN1, FBXL7, FERMT2, FIBIN, FILIP1L, FKBP9, FLNA, FN1, FNDC1, FSTL1, GALNT15, GAS1, GAS7, GASK1B, GFPT2, GGT5, GLIS2, GNAI2, GPX8, GREM1, HEG1, HEPH, HSP90AA1, HSPA12B, INHBA, IRAG1, ITGA11, ITGA3, ITGA5, ITGB1, ITGB5, KIF26B, LAMA2, LAMA4, LATS2, LGALS1, LOXL2, LRP2, LRRC15, LRRC17, LRRC32, MAP1A, MEDAG, MFAP4, MFRP, MICAL2, MITF, MMP1, MMP11, MMP12, MMP13, MMP14, MMP15, MMP19, MMP2, MMP24, MMP25, MMP28, MMP7, MMP8, MMP9, MRGPRF, MSN, MSRB3, MXRA5, MXRA7, MXRA8, MYL9, NBL1, NID2, NRP2, NTM, OGN, OLFML1, OLFML2B, P4HA3, PALLD, PCDH12, PCOLCE, PDGFRA, PDGFRB, PDLIM7, PDZRN3, PHLDB1, PKD2, PLEKHO2, PLPP4, PLXND1, PMP22, PODN, PODNL1, POSTN, PPP1R18, PRICKLE1, PRRX1, PTGIR, PXDN, RAB23, RAB31, RCN3, RTL3, RUNX1, RUNX2, SCARF2, SERPINH1, SFRP4, SFXN3, SH3PXD2B, SPARC, ST3GAL2, SULF1, SYDE1, TAGLN, TCF4, TGFB1I1, TGFB3, TGFBR2, THBS1, THBS2, THY1, TIMP1, TIMP3, TIMP4, TLN1, TMEM119, TNFAIP6, VCAN, VCL, VIM, ZBTB47, ZCCHC24, ZEB2, ZNF469, ZNF521

Column: 41598_2019_56632_MOESM8_ESM.xlsx-IPA_upstream_analysis_of_signif-Peened_D_et_al_Matrisome-Associated_Gene_Expression_Patterns_Correlating_with_TIMP2_in_Cancer
Caption: both lung and breast carcinomas, shown in Table 3 (& Supplementary Tables VII & **VIII**)  Supplementary Dataset 8
Genes (1114): ABCB4, ABL2, ABLIM1, ABLIM2, ABLIM3, ABRA, ACAT1, ACE2, ACKR3, ACTA2, ACTC1, ACTG1, ACTN4, ACVR1, ACVRL1, ADA, ADAM17, ADAM9, ADAMTS12, ADAMTS5, ADAMTS9, ADAR, ADCYAP1, ADGRF5, ADIPOQ, ADORA1, ADORA2A, ADORA2B, ADRA1A, ADRA1B, ADRA1D, ADRB1, AEBP1, AFAP1, AGER, AGT, AGTR1, AGXT, AHR, AIF1, AKT1, AKT2, ALDH1A2, ALOX12, ALOX15, ALOX5, AMELX, AMH, AMOT, AMOTL1, AMOTL2, ANGPT1, ANGPT2, ANXA2, ANXA6, APAF1, APBB1, APLNR, APOE, APP, AQP11, AR, AREG, ARFGEF2, ARHGDIG, ARHGEF12, ARID5B, ARNT2, ASGR1, ASH2L, ASS1, ATF1, ATF2, ATG7, ATIC, ATM, ATP8A2, ATXN3, AVP, AXL, AZGP1, AZIN1, BAMBI, BARX2, BATF3, BAX, BCL2, BCL2L1, BDNF, BGN, BHLHE22, BID, BIRC5, BMP1, BMP2, BMP4, BMP6, BMP7, BMPER, BMPR1B, BMPR2, BMX, BRAF, BRD2, BRD4, BSCL2, BSG, BTBD7, BTC, C3AR1, C5, C5AR1, CALR, CASP1, CASP3, CASP6, CAT, CAV1, CBFB, CBL, CBX5, CCL18, CCL2, CCL20, CCL25, CCL3, CCL5, CCN1, CCN2, CCN5, CCNA1, CCND1, CCR1, CCR2, CD151, CD209, CD36, CD38, CD44, CD47, CD81, CD82, CD9, CDC42, CDH1, CDH11, CDH17, CDH2, CDH4, CDK9, CDKN1A, CDKN2A, CEBPA, CEBPB, CEBPD, CEBPE, CEBPZ, CGA, CHD5, CHI3L1, CHRM3, CHRM4, CHST11, CHUK, CIITA, CIP2A, CITED2, CKAP4, CLCA2, CLDN1, CLDN2, CLEC11A, CLEC4G, CLU, CMA1, CNDP2, CNR1, CNTF, COL11A1, COL18A1, COL1A1, COL2A1, COL3A1, COL4A3, COL5A1, COL7A1, COL9A1, COLGALT1, COLQ, CPXM1, CR1L, CREB1, CREB3L1, CREBBP, CRK, CRTC1, CSF1, CSF1R, CSF2, CSHL1, CSNK2A1, CST5, CTBP1, CTF1, CTNNA1, CTNNAL1, CTNNB1, CTR9, CTSB, CTSG, CTSS, CUL4B, CUX1, CX3CL1, CXCL11, CXCL12, CXCL3, CXCL8, CXCL9, CXCR3, CXCR4, CXXC4, CYBB, DAB1, DAB2, DCN, DDIT3, DDR1, DDR2, DDX5, DEF6, DERL1, DGCR8, DICER1, DISC1, DKK1, DNAH8, DNAJB6, DNM1, DNM2, DNMT1, DNTTIP1, DOCK8, DPAGT1, DPP4, DSP, DSPP, DUSP2, DVL3, DYSF, E2F3, EAF2, EBF2, ECM1, EDN1, EDN3, EDNRA, EED, EFEMP1, EFEMP2, EFNA1, EGF, EGFR, EGLN1, EGR1, EGR2, EGR3, EHD1, EHF, EHMT2, EIF2B5, EIF3E, EIF4E2, ELANE, ELF3, ELF5, ELK1, ELN, EMP2, ENG, ENTPD5, EOMES, EP300, EPAS1, EPHB4, EPN3, ERBB2, ERBB3, ERBB4, ERG, ESR1, ESR2, ESRP2, ETS1, ETS2, ETV1, ETV4, ETV5, EXOC7, EZH2, EZR, F10, F2, F2R, F2RL1, F3, F7, FAF1, FAM3B, FAS, FASLG, FBLN2, FBN1, FECH, FERMT2, FEZF1, FGF1, FGF10, FGF13, FGF16, FGF18, FGF2, FGF3, FGF7, FGF8, FGFR1, FGFR2, FGFR3, FGFR4, FHIT, FHL2, FILIP1, FKBP1A, FLI1, FLNA, FLT1, FN1, FNDC3B, FNDC5, FOS, FOSB, FOSL1, FOSL2, FOXC1, FOXC2, FOXF1, FOXF2, FOXM1, FOXO1, FOXO3, FOXO4, FOXP1, FOXP3, FRS2, FSCN1, FSHB, FUT4, FUT8, FZD8, GADD45A, GADD45B, GAL3ST1, GAS6, GAS7, GATA3, GATA4, GATA6, GBP1, GBP2, GDF2, GDF9, GDNF, GFAP, GFUS, GIT1, GJA1, GLI1, GLI2, GLI3, GLIPR2, GLIS2, GLS, GMFG, GMNN, GNA12, GNA13, GNA15, GPI, GPNMB, GPX1, GPX4, GREM1, GRHL2, GSK3B, GTF3A, H2AX, H3C14, H3C6, HAND2, HAO1, HAS2, HBEGF, HDAC1, HDAC10, HDAC2, HDAC3, HDAC4, HDAC6, HDGF, HDLBP, HES6, HEXIM1, HEY1, HEY2, HGF, HIC1, HIF1A, HMGA1, HMGB2, HMOX1, HNF1B, HNRNPAB, HNRNPK, HOXA10, HOXA3, HOXA4, HOXA7, HOXB5, HOXB8, HOXC6, HOXC8, HOXC9, HOXD10, HOXD3, HRAS, HRG, HSF1, HSPG2, HTATIP2, HTR4, HTT, IBSP, ICAM1, ICMT, ID1, ID2, ID3, ID4, IDH1, IDH2, IFITM1, IFNB1, IFNG, IFNGR1, IFRD1, IFT20, IGF1, IGF1R, IGF2, IGF2BP1, IGF2R, IGFBP2, IGFBP3, IGFBP5, IGFBP7, IHH, IKBKB, IKBKE, IKBKG, IKZF1, IL10, IL10RA, IL11, IL11RA, IL12A, IL13, IL13RA2, IL17A, IL17B, IL17F, IL17RA, IL18, IL19, IL1A, IL1B, IL1R1, IL1RN, IL2, IL20, IL22, IL32, IL4, IL6, IL6R, IL7, ILK, INHA, INHBA, INHBB, INHBC, INSR, IPMK, IRAK3, IRF3, IRF5, IRS1, ITGA1, ITGA11, ITGA2, ITGA3, ITGA4, ITGA5, ITGA7, ITGA9, ITGAV, ITGB1, ITGB2, ITGB3, ITGB4, ITGB6, ITGBL1, ITIH2, ITIH5, JAG1, JAM2, JUN, JUNB, JUND, KAT2B, KCNN4, KDM1A, KDM3A, KDM4B, KDM6B, KEAP1, KIF3A, KL, KLF17, KLF2, KLF4, KLF5, KLF6, KMT5A, KNG1, KRAS, KRT14, KRT17, L1CAM, L3MBTL1, LAMA1, LAMA2, LAMA3, LAMA5, LAMC1, LAMC2, LCN2, LDLR, LDLRAP1, LEF1, LEFTY2, LEP, LEPR, LEPROT, LEPROTL1, LGALS1, LGALS3, LGALS3BP, LGI1, LIF, LILRB1, LIMA1, LIPE, LMNA, LMNB1, LOX, LOXL2, LPAR1, LPXN, LRP1, LRP6, LRRC32, LSP1, LTB4R, LTB4R2, LTBP4, LTBR, MAFB, MAP1B, MAP2K1, MAP2K3, MAP2K5, MAP2K6, MAP3K1, MAP3K13, MAP3K3, MAP3K4, MAP3K7, MAPK1, MAPK12, MAPK14, MAPK3, MAPK8, MAZ, MCAM, MCF2, MDK, MED25, MED28, MEF2C, MEF2D, MEN1, MESP1, MET, MGAT3, MGAT5, MGP, MIA, MIF, MIMS1, MITF, MKNK1, MKX, MMP1, MMP12, MMP2, MMP3, MMP7, MMP9, MOGAT1, MRAS, MRPS18B, MRTFA, MRTFB, MSLN, MST1R, MSTN, MSX2, MTA1, MTA3, MTF1, MTPN, MUC1, MUC4, MUC5AC, MYB, MYBBP1A, MYC, MYCN, MYD88, MYH11, MYL11, MYOC, MYOCD, MYOD1, NACA, NAMPT, NBEAL2, NCAM1, NCF1, NCOA3, NCSTN, NDST2, NEDD4, NEDD9, NELFB, NET1, NEU3, NEUROG1, NF2, NFAT5, NFATC4, NFE2L2, NFIA, NFIC, NFIX, NFKB1, NFKB2, NFKBIA, NFYA, NFYB, NFYC, NID1, NKX2-1, NKX2-3, NKX3-2, NLRP3, NME1, NME3, NOG, NOS2, NOS3, NOSTRIN, NOTCH1, NOTCH2, NOTCH3, NOTCH4, NOX4, NPC1, NPM1, NPPB, NPR1, NQO1, NQO2, NR3C1, NR3C2, NR4A1, NR4A2, NR4A3, NR6A1, NRAS, NREP, NRG1, NRXN1, NT5E, NTRK1, NUMBL, NXF3, OCLN, ODC1, OGA, OGT, OLFM2, OLR1, OPRM1, OSCAR, OSM, OSR2, OSTF1, P2RX4, P2RY4, PAK1, PAK6, PALLD, PALS1, PAX3, PAX5, PAX6, PBX1, PBX2, PDE4D, PDGFB, PDGFC, PDGFRA, PDGFRB, PDLIM1, PDLIM2, PECAM1, PELP1, PEMT, PGF, PGK1, PGR, PHGDH, PHIP, PIAS1, PIAS3, PIK3CA, PIK3R1, PIN1, PITX2, PIWIL2, PIWIL4, PKD1, PKIA, PKM, PKN1, PKP2, PLA2G5, PLAT, PLAU, PLAUR, PLCL1, PLCL2, PLG, PLN, PLPP3, PNN, PODXL, POSTN, POU5F1, PPARG, PPARGC1A, PPBP, PPIP5K1, PPM1A, PPP1CA, PPP1R13B, PPP1R13L, PPP1R3A, PPP2R2A, PPP2R5B, PPP3CA, PRDM8, PRKAA1, PRKAA2, PRKCA, PRKCB, PRKCD, PRKCE, PRKCQ, PRKCSH, PRKCZ, PRKD1, PRKG1, PRKN, PRL, PRNP, PROC, PRR13, PRR5, PRRX2, PRSS2, PTAFR, PTCH2, PTGER2, PTGER4, PTGS2, PTH, PTH1R, PTHLH, PTK2, PTK2B, PTP4A2, PTP4A3, PTPN11, PTPN23, PTPN6, PTPN9, PTX3, PURB, PYCARD, QKI, RAB7A, RAC1, RAD21, RAF1, RALA, RALBP1, RAMP3, RANBP2, RAP1A, RAPGEF3, RAPGEF4, RASSF1, RASSF8, RBM17, RCE1, RCOR1, REN, RET, RETNLB, RFX1, RFX5, RFXANK, RGCC, RHO, RHOA, RLIM, RLN2, RND3, ROCK1, ROCK2, RPRD1A, RRM2, RUNX1, RUNX2, RUNX3, RXFP1, RXRA, RXRB, RXRG, RYK, RYR2, S100A11, S100A12, S100A14, S100A4, S100A7, S100A8, S100A9, S1PR2, S1PR3, SATB1, SCGB1A1, SCGB3A2, SCUBE3, SCX, SDC2, SDCBP, SDR9C7, SEC63, SEMA3F, SEMA7A, SENP1, SERPINE1, SERPINF1, SERPINH1, SETD2, SF1, SFRP1, SFRP2, SFRP4, SFTPA1, SFTPD, SH3BP2, SHH, SIN3A, SIPA1, SIRT1, SKI, SKIL, SLC12A6, SLC20A2, SLC29A1, SLC2A1, SLC39A8, SLC3A2, SLC48A1, SMAD1, SMAD2, SMAD3, SMAD4, SMAD5, SMAD7, SMARCA4, SMARCB1, SMARCD3, SMC3, SMO, SMPD1, SMPX, SMURF1, SMURF2, SNAI1, SNAI2, SNAP23, SNCA, SOAT1, SOD1, SOD2, SOX1, SOX10, SOX17, SOX2, SOX3, SOX6, SOX9, SP1, SP100, SP2, SP3, SP6, SP7, SPARC, SPDEF, SPHK1, SPI1, SPOCK1, SPP1, SPRED2, SPRY1, SPRY4, SPTAN1, SPTLC2, SRA1, SRC, SRF, SRSF1, SSRP1, SSTR2, ST14, STAT3, STAT6, STK38L, STUB1, STX6, STXBP4, SUCO, SUPT16H, SYVN1, TAC4, TAF4, TAF4B, TAGLN, TARBP2, TAT, TBX21, TBX5, TBXT, TCF21, TCF4, TCL1A, TEAD1, TERF2IP, TERT, TET2, TFAP2A, TFAP2C, TFEC, TFRC, TGFA, TGFB1, TGFB2, TGFB3, TGFBR1, TGFBR2, TGM2, THBS1, THBS4, THRB, THSD4, THY1, TIAL1, TIAM1, TIAM2, TICAM2, TIMP1, TIMP3, TIMP4, TJP1, TMBIM1, TMEM119, TMPO, TMPRSS4, TMSB4X, TNC, TNF, TNFAIP6, TNFAIP8, TNFRSF14, TNFRSF1A, TNFRSF1B, TNFSF10, TNFSF11, TNFSF12, TNFSF14, TNIP1, TP53, TP53BP2, TP63, TP73, TPM3, TRAF3IP2, TRAM2, TREM1, TRIM33, TRIM72, TRPS1, TRPV4, TSC1, TWIST1, TWIST2, TXNDC5, USP6, VAMP3, VCAM1, VCAN, VCL, VEGFA, VGLL3, VHL, VIM, VIPAS39, VPS18, VRK1, VSNL1, VSX2, VTN, WDR5, WNT1, WNT3, WNT3A, WNT5A, WNT5B, WNT6, WNT7A, WT1, WWC1, WWOX, WWTR1, XDH, YAP1, YBX1, YOD1, YWHAE, YWHAQ, YWHAZ, YY1, YY1AP1, ZBTB16, ZBTB7B, ZDHHC2, ZEB1, ZFP36, ZFYVE9, ZMYND10, ZNF100, ZNF148, ZNF24, ZNF254, ZNF350, ZNF384, ZNF410, ZNF429, ZNF43, ZNF431, ZNF528, ZNF652, ZNF665, ZNF708, ZNF85, ZNF91, ZSCAN1, ZYX
